Source: Rummagene, which extracts columns of genes from supplementary tables. Genes are given as human symbols even where the study used another organism, and not in the table's order.

Genes (50): ACSL1, AFF3, AGFG2, BMP2, CCDC3, CKAP5, CLASP1, COL4A6, CTNNB1, DHX30, DIAPH2, DUXA, ELN, EMC1, ESCO2, ESR1, FAM9C, GTF2H2C_2, HNRNPA3, HRAS, IGF1, ITGA5, KIF18A, MFAP1, MICAL3, MRPL30, MYH6, NDUFA3, OXLD1, PFDN2, PKD2L2, PRSS3, RBM39, RBM5, RHOB, RTRAF, SH3GL2, SLC10A4, SON, SRSF3, SRSF6, SUPT6H, TCAIM, TNFRSF17, TPTE, TUBB, WNT3A, YRDC, ZNF155, ZNF80
Column: pgen.1009103.s010.xlsx-S3_Table-Gene
Caption: analysis and the pooled screen, we designated this set of genes as “Putative hits” (**S3 Table**)  Unique hits identified from pairwise comparisons of sgRNA enrichment in “medium” vs either “high” or “low” CRE-GFP-expressing sorted fractions.(XLSX)  Click here for additional data file

Genes (46): ACE2, ADRB2, ALG1, ANAPC4, ANKRD17, ATF7IP, C19orf44, CCT6A, CENPI, CPNE1, DSN1, GTF2A1, ITIH1, LTBP4, MEAF6, MED11, MED30, NKX2-5, NUP62, NUP93, PARP12, PCOLCE2, PKMYT1, POLR1F, PRIM1, PRLR, RBM12, RBM17, RBMX, REX1BD, RPAP1, RPL36A-HNRNPH2, RUVBL1, SF3A2, SLC7A11, SNRNP35, SRSF1, STAT5A, SUPT5H, TAF13, TP53, TP73, U2AF1, ZAP70, ZC3H18, ZNF208
Column: pgen.1009103.s011.xlsx-S4_Table-Gene
Caption: bona fide novel regulators of GPCR/cAMP signaling, and we defined these as “High-confidence hits” (**S4 Table**)  Hits identified from pairwise comparisons of sgRNA enrichment in “high” vs “low” CRE-GFP-expressing sorted fractions.(XLSX)  Click here for additional data file

Genes (2309): AADACL2, AADAT, AAK1, AANAT, AARS1, AARS2, AASS, ABAT, ABCC2, ABCC8, ABCC9, ABCE1, ABCG1, ABL1, ABL2, ABO, ACACA, ACACB, ACAD8, ACADS, ACADSB, ACAN, ACAT1, ACAT2, ACCS, ACE, ACE2, ACHE, ACOT13, ACOX1, ACP1, ACP2, ACP3, ACP4, ACP5, ACP6, ACSL1, ACSL3, ACSL4, ACSS2, ACTA1, ACTR2, ACVR1, ACVR1B, ACVR1C, ACVR2A, ACVR2B, ACVRL1, ACY1, ACY3, ACYP2, ADAM33, ADAMTS5, ADCK1, ADCK2, ADCK5, ADH1B, ADH1C, ADH4, ADH5, ADK, ADORA1, ADORA2A, ADORA2B, ADORA3, ADRA1A, ADRA1B, ADRA1D, ADRA2A, ADRA2B, ADRA2C, ADRB1, ADRB2, ADRB3, ADSS1, AFG3L2, AGTR1, AGTR2, AGXT, AGXT2, AHCY, AK1, AK2, AK3, AK4, AK5, AK7, AK8, AKAP1, AKAP10, AKAP11, AKAP12, AKAP13, AKAP14, AKAP3, AKAP4, AKAP5, AKAP6, AKAP7, AKAP8, AKAP8L, AKAP9, AKR1A1, AKR1B1, AKR1B10, AKT1, AKT2, AKT3, ALAS1, ALAS2, ALDH18A1, ALDH1A2, ALDH1B1, ALDH1L1, ALDH3A1, ALDH3A2, ALDH3B1, ALDH4A1, ALDH5A1, ALDH9A1, ALK, ALLC, ALOX5, ALPG, ALPI, ALPK1, ALPK2, ALPK3, ALPL, AMHR2, AMN, AMT, AMY2A, AMY2B, ANKK1, ANXA2, ANXA3, ANXA5, APCS, APOE, APOH, APRT, ARAF, ARF1, ARF4, ARF6, ARHGAP26, ARL1, ARL3, ARL5B, ARPC1B, ARPC2, ARPC3, ARPC4, ARPC5, ARSA, ART1, ASGR2, ASPA, ASRGL1, ASS1, ATM, ATOX1, ATP1A1, ATP2A1, ATP2C1, ATP4A, ATP5F1A, ATP5F1B, ATP5F1C, ATP6V1A, ATP6V1B2, ATP6V1C1, ATP8A1, ATR, AURKA, AURKAIP1, AURKB, AURKC, AVPR1A, AVPR1B, AVPR2, AXL, AZGP1, B2M, B4GALT1, B4GALT2, B4GALT3, B4GALT4, BACE1, BAG1, BAIAP2L1, BBOX1, BCAT2, BCKDK, BCR, BDH1, BDKRB2, BEGAIN, BGLAP, BHMT, BHMT2, BLK, BLVRA, BLVRB, BMP2K, BMPR1A, BMPR1B, BMPR2, BMX, BPHL, BPI, BRAF, BRD2, BRD3, BRD4, BRDT, BRSK1, BRSK2, BST1, BTK, BUB1, BUB1B, C17orf75, C1QA, C1QB, C1QC, C1R, C1S, C3, C4A, C4B, C5, C8G, CA1, CA10, CA11, CA12, CA13, CA14, CA2, CA3, CA4, CA5A, CA5B, CA6, CA7, CA8, CA9, CACNA1A, CACNA1B, CACNA1C, CACNA1D, CACNA1I, CACNA1S, CACNA2D1, CACNA2D2, CACNB1, CACNB2, CACNB3, CACNB4, CACNG1, CALM1, CALM2, CALM3, CALR, CALY, CAMK1, CAMK1D, CAMK1G, CAMK2A, CAMK2B, CAMK2D, CAMK2G, CAMK2N1, CAMK4, CAMKK1, CAMKK2, CAMKV, CAMLG, CAMP, CANT1, CANX, CAPN1, CAPNS1, CARTPT, CASK, CASP7, CASR, CAST, CAT, CAVIN3, CAVIN4, CBR1, CBS, CCKAR, CCL8, CCR5, CCT3, CD1A, CD1D, CD209, CD247, CD33, CD3D, CD3E, CD3G, CD4, CD46, CD52, CD55, CD80, CD86, CDA, CDC14A, CDC14B, CDC25A, CDC25B, CDC25C, CDC42BPA, CDC42BPB, CDC42BPG, CDC42SE2, CDC7, CDH5, CDK1, CDK10, CDK11A, CDK11B, CDK12, CDK13, CDK14, CDK15, CDK16, CDK17, CDK18, CDK19, CDK2, CDK20, CDK3, CDK4, CDK5, CDK5R1, CDK5R2, CDK6, CDK7, CDK8, CDK9, CDKL1, CDKL2, CDKL3, CDKL4, CDKL5, CDKN1A, CDKN1B, CDKN1C, CDKN2A, CDKN2B, CDKN2C, CDKN2D, CDKN3, CDO1, CEACAM1, CEACAM5, CEL, CELA1, CELA2A, CERK, CERKL, CES1, CFB, CFD, CFL1, CFTR, CGA, CHD1, CHEK1, CHEK2, CHIA, CHIT1, CHKA, CHKB, CHM, CHRM1, CHRM2, CHRM4, CHRM5, CHRNA1, CHRNA10, CHRNA2, CHRNA3, CHRNA4, CHRNA5, CHRNA6, CHRNA7, CHRNA9, CHRNB1, CHRNB2, CHRNB3, CHRNB4, CHRND, CHRNE, CHRNG, CHUK, CIB2, CIB3, CILK1, CINP, CIT, CKB, CKM, CKMT1A, CKMT1B, CKMT2, CKS2, CLC, CLCN2, CLCNKA, CLEC3B, CLK1, CLK2, CLK3, CLK4, CLPB, CLPP, CLPS, CLPX, CMA1, CMAS, CMPK1, CNKSR1, CNKSR3, CNR1, CNR2, COL2A1, COMP, COMTD1, COQ8A, COQ8B, COX5A, COX5B, COX6A2, COX7A1, COX7B, COX7C, COX8A, COXFA4L2, CP, CPA1, CPB1, CPD, CPE, CPO, CPS1, CPT2, CRAT, CRB2, CRH, CROT, CRP, CRPPA, CRYBB1, CRYZ, CS, CSAD, CSF1R, CSF2RA, CSF2RB, CSK, CSNK1A1, CSNK1A1L, CSNK1D, CSNK1E, CSNK1G1, CSNK1G2, CSNK1G3, CSNK2A1, CSNK2A2, CSNK2B, CTDNEP1, CTDP1, CTDSP1, CTDSP2, CTDSPL, CTH, CTLA4, CTNS, CTRB1, CTSF, CTSG, CTSH, CTSK, CTSL, CTSS, CTSV, CUBN, CUTA, CXCL10, CXCR1, CYB5A, CYB5B, CYB5R1, CYC1, CYGB, CYP2C18, CYP2C8, CYP2C9, CYP2D6, CYP3A5, CYP4A11, CYSLTR1, CYSLTR2, CYTH2, CYTH3, DAO, DAPK1, DAPK2, DAPK3, DAPP1, DARS1, DARS2, DBF4, DBH, DBI, DCD, DCK, DCLK1, DCLK2, DCLK3, DCPS, DCTD, DCXR, DDAH1, DDAH2, DDC, DDR1, DDR2, DDX39B, DECR1, DGKA, DGKB, DGKD, DGKE, DGKG, DGKH, DGKI, DGKK, DGKQ, DGKZ, DGUOK, DHCR7, DHFR2, DHODH, DHPS, DHRS11, DHRS4, DHRS4L2, DLAT, DLD, DLG4, DMPK, DNASE1, DNPEP, DNTT, DOK1, DOLPP1, DPEP1, DPH5, DPP4, DPP6, DRD1, DRD2, DRD3, DRD4, DRD5, DSTN, DSTYK, DTYMK, DUSP10, DUSP11, DUSP12, DUSP14, DUSP15, DUSP16, DUSP18, DUSP19, DUSP2, DUSP21, DUSP22, DUSP23, DUSP3, DUSP6, DUSP7, DUSP8, DUT, DYRK1A, DYRK1B, DYRK2, DYRK3, DYRK4, EARS2, ECE1, EDA, EEA1, EEF2, EEF2K, EFNB2, EGFR, EGLN1, EGLN2, EGLN3, EHHADH, EIF2AK1, EIF2AK2, EIF2AK3, EIF2AK4, ELANE, ELOVL4, ELP1, ELSPBP1, EN2, ENO3, ENOPH1, ENPEP, ENPP1, ENPP2, ENPP3, EPHA1, EPHA10, EPHA2, EPHA3, EPHA4, EPHA5, EPHA6, EPHA7, EPHA8, EPHB1, EPHB2, EPHB3, EPHB4, EPHB6, EPHX2, EPM2A, EPN1, EPOR, EPRS1, EPS8L1, EPX, ERBB2, ERBB3, ERBB4, ERN1, ERN2, ERO1B, ESD, ESRRG, ETFDH, ETNK1, ETNK2, EXTL2, F10, F11, F13A1, F2, F2R, F3, F5, F7, F9, FAAH, FABP6, FADS1, FADS2, FAH, FARS2, FARSA, FARSB, FASTK, FBP1, FBP2, FCER1A, FCER1G, FCGR3A, FCGR3B, FCRL2, FCSK, FDX1, FDXR, FECH, FER, FES, FFAR1, FGA, FGB, FGF4, FGFR1, FGFR2, FGFR3, FGFR4, FGG, FGGY, FGR, FLT1, FLT3, FLT3LG, FLT4, FN3K, FN3KRP, FNTA, FNTB, FOLH1, FOLR2, FOLR3, FPGS, FPR1, FRK, FSHR, FST, FTCD, FTH1, FTL, FXYD2, FYN, G6PC1, G6PC2, G6PC3, GAA, GABBR1, GABBR2, GABRA1, GABRA2, GABRA3, GABRA4, GABRA5, GABRA6, GABRB1, GABRB2, GABRB3, GABRD, GABRE, GABRG1, GABRG2, GABRG3, GABRP, GABRQ, GABRR1, GABRR2, GABRR3, GAD1, GAD2, GADL1, GAK, GALE, GALK1, GALK2, GALM, GALNT1, GAPDH, GAPDHS, GART, GATM, GBA1, GCA, GCAT, GCDH, GCGR, GCH1, GCK, GCSH, GDI1, GET3, GFER, GFUS, GGCX, GGPS1, GHRHR, GIT1, GIT2, GK, GK2, GK5, GKAP1, GLA, GLDC, GLIPR2, GLP1R, GLP2R, GLRA1, GLRA2, GLRA3, GLRB, GLRX, GLRX2, GLS, GLS2, GLT6D1, GLTP, GLUD1, GLUD2, GLUL, GLYAT, GLYATL1, GLYATL2, GM2A, GMDS, GMPR, GNAT1, GNB1, GNE, GNG2, GNGT1, GNLY, GNMT, GNPDA1, GNRHR, GOT1, GOT2, GP1BA, GP9, GPD1, GPR18, GPRC5A, GPT2, GPX1, GPX2, GPX3, GPX5, GPX6, GPX7, GPX8, GRIA1, GRIA2, GRIA3, GRID1, GRID2, GRIK2, GRIK3, GRIK4, GRIK5, GRIN1, GRIN2C, GRIN2D, GRIN3A, GRIN3B, GRK1, GRK2, GRK3, GRK4, GRK5, GRK6, GRK7, GRM2, GRM4, GRM7, GRM8, GSK3A, GSK3B, GSR, GSS, GSTA2, GSTA3, GSTA4, GSTA5, GSTK1, GSTM4, GSTO1, GSTO2, GSTT2, GUCA1A, GUCY2C, GUCY2D, GUCY2F, GUK1, GUSB, GYG1, GZMB, H6PD, HACD1, HACD2, HADH, HADHA, HAGH, HAL, HAO1, HAO2, HARS1, HASPIN, HBA1, HBB, HBG1, HCK, HCN2, HCRT, HDC, HEXB, HGS, HIBADH, HIBCH, HIF1AN, HINT1, HIPK1, HIPK2, HIPK3, HIPK4, HK1, HK2, HK3, HLA-A, HLA-B, HLA-DQA2, HLA-DQB1, HLA-DRB1, HLCS, HMGCL, HMGCR, HMGCS1, HMOX2, HNF4G, HNMT, HPD, HPGDS, HPN, HPRT1, HPX, HRH1, HRH2, HRH3, HRH4, HS3ST1, HS3ST3A1, HSD11B2, HSD17B10, HSD17B11, HSD17B6, HSD17B7, HSD17B8, HSPG2, HTR1A, HTR1B, HTR1D, HTR1E, HTR1F, HTR2A, HTR2B, HTR2C, HTR3A, HTR4, HTR6, HTR7, HUNK, IARS1, IARS2, IBTK, IDE, IDH3A, IDH3B, IDH3G, IFNAR2, IFNGR1, IFNGR2, IGF1R, IGFBP7, IGSF10, IKBKB, IKBKE, IKBKG, IL11RA, IL2RB, IL2RG, IL3RA, IL4I1, IL5, IL6R, ILK, ILKAP, IMPA1, INPP1, INPP4B, INPP5A, INPP5B, INPP5D, INPP5E, INPP5F, INPP5J, INPP5K, INPPL1, INS, INSR, INSRR, IP6K1, IP6K2, IP6K3, IRAK1, IRAK1BP1, IRAK2, IRAK3, IRAK4, IRGC, ISG20, ISYNA1, ITGA2B, ITGA4, ITGAL, ITK, ITPA, ITPK1, ITPKA, ITPKB, ITPKC, IYD, JAK1, JAK2, JAK3, JAKMIP1, KALRN, KARS1, KAT2A, KAT5, KCNA1, KCNA4, KCNC4, KCND2, KCND3, KCNE1, KCNH2, KCNH6, KCNH7, KCNJ1, KCNJ11, KCNJ12, KCNJ3, KCNJ5, KCNJ6, KCNJ8, KCNK1, KCNK2, KCNK3, KCNK6, KCNK9, KCNMA1, KCNMB1, KCNMB2, KCNMB3, KCNMB4, KCNN1, KCNN2, KCNN3, KCNN4, KCNQ1, KCNQ2, KCNQ3, KDM5D, KDR, KHK, KIDINS220, KIF1A, KIF3B, KIF5B, KIT, KLK1, KLK6, KRT12, KRT7, KRT8, KRTAP5-3, KSR1, KSR2, KYAT1, KYAT3, KYNU, L3MBTL1, LALBA, LAMTOR3, LAP3, LARS1, LARS2, LAT, LATS1, LATS2, LCK, LCMT1, LCMT2, LCN2, LCN9, LCT, LCTL, LDHAL6A, LDHAL6B, LDHC, LGALS2, LGALS7, LGALS9, LGSN, LHCGR, LHPP, LIAS, LIMK1, LIMK2, LIPA, LIPF, LIPJ, LIPT1, LMAN1, LMTK1, LMTK2, LMTK3, LPA, LPL, LRAT, LRP1, LRRK1, LRRK2, LSM6, LSS, LTA, LTA4H, LTC4S, LTF, LTK, LY96, LYN, LYZ, M6PR, MADD, MAGI2, MAGI3, MAK, MAN1A1, MAN1B1, MAN2A1, MAOB, MAP1A, MAP2K1, MAP2K2, MAP2K3, MAP2K4, MAP2K5, MAP2K6, MAP2K7, MAP3K1, MAP3K10, MAP3K11, MAP3K12, MAP3K13, MAP3K14, MAP3K15, MAP3K19, MAP3K2, MAP3K20, MAP3K3, MAP3K4, MAP3K5, MAP3K6, MAP3K7, MAP3K8, MAP3K9, MAP4K1, MAP4K2, MAP4K3, MAP4K4, MAP4K5, MAPK1, MAPK10, MAPK11, MAPK12, MAPK13, MAPK14, MAPK15, MAPK3, MAPK4, MAPK6, MAPK7, MAPK8, MAPK8IP1, MAPK8IP2, MAPK8IP3, MAPK9, MAPKAP1, MAPKAPK2, MAPKAPK3, MAPKAPK5, MAPKBP1, MARCKS, MARK1, MARK2, MARK3, MARK4, MASP2, MAST1, MAST2, MAST3, MAST4, MASTL, MAT1A, MAT2A, MATK, MB, MBL2, MC2R, MCCC1, MCCC2, MCFD2, ME2, ME3, MED1, MELK, MERTK, MET, METAP1, METAP2, MGAM, MGAT1, MGST1, MGST2, MGST3, MINK1, MINPP1, MKNK1, MKNK2, MLKL, MMAA, MMAB, MMACHC, MME, MMP1, MMP10, MMP11, MMP12, MMP13, MMP16, MMP17, MMP19, MMP20, MMP21, MMP24, MMP25, MMP26, MMP27, MMP28, MMP3, MMP7, MMP8, MMUT, MOCOS, MOK, MOS, MPRIP, MR1, MS4A1, MS4A2, MSRA, MST1R, MTAP, MTFMT, MTHFD2, MTM1, MTMR1, MTMR10, MTMR11, MTMR12, MTMR14, MTMR2, MTMR3, MTMR4, MTMR6, MTMR7, MTMR8, MTMR9, MTNR1A, MTNR1B, MTOR, MTR, MTRR, MTTP, MUC2, MUSK, MVK, MYH14, MYH7, MYL12A, MYL6B, MYLK, MYLK2, MYLK3, MYLK4, MYO1D, MYO3A, MYO3B, NADK, NADSYN1, NAGA, NAGK, NAGLU, NAGPA, NAGS, NAPB, NARS1, NARS2, NCAN, NCOA5, NDST1, NDUFA1, NDUFA10, NDUFA11, NDUFA12, NDUFA2, NDUFA5, NDUFA6, NDUFA7, NDUFA8, NDUFA9, NDUFAB1, NDUFB1, NDUFB10, NDUFB3, NDUFB4, NDUFB5, NDUFB6, NDUFB7, NDUFB9, NDUFC1, NDUFC2, NDUFS1, NDUFS2, NDUFS3, NDUFS4, NDUFS5, NDUFS6, NDUFS8, NDUFV1, NDUFV2, NDUFV3, NEDD8-MDP1, NEK1, NEK10, NEK11, NEK2, NEK3, NEK4, NEK5, NEK6, NEK7, NEK8, NEK9, NEU1, NEU2, NFS1, NGB, NGF, NID1, NIM1K, NISCH, NLK, NME1, NME2, NME3, NME4, NME5, NME6, NME7, NMNAT1, NMNAT3, NMRAL1, NMT1, NMT2, NNMT, NNT, NOXO1, NPC1L1, NPPB, NPR1, NPR2, NPR3, NPSR1, NPY2R, NQO1, NQO2, NR1H2, NR1H3, NR1H4, NR1I2, NR1I3, NR3C2, NRBP1, NRBP2, NRGN, NRIP1, NRK, NSDHL, NSF, NT5C, NT5C2, NT5M, NTRK1, NTRK2, NTRK3, NTSR2, NUAK1, NUAK2, NUCKS1, NUDT9, OAS1, OAT, OAZ2, OAZ3, OBSCN, ODC1, OGDH, OGFOD1, OGFOD2, OPLAH, OPRD1, OPRK1, OPRL1, OPRM1, OTC, OXCT1, OXCT2, OXSR1, OXT, OXTR, P2RY12, P2RY2, P3H1, P3H2, P3H3, P4HA1, P4HA2, P4HB, P4HTM, PACSIN1, PACSIN2, PACSIN3, PADI1, PADI2, PADI3, PADI4, PADI6, PAEP, PAH, PAICS, PAK1, PAK2, PAK3, PAK4, PAK5, PAK6, PAM, PANK1, PANK2, PANK3, PANK4, PANX1, PAPOLA, PAPSS1, PARK7, PARP15, PARS2, PASK, PBK, PCBD1, PCCB, PCK1, PCMT1, PCSK1, PCSK2, PCTP, PCYT1A, PCYT1B, PDC, PDE10A, PDE11A, PDE1B, PDE3A, PDE3B, PDE4B, PDE4C, PDE6G, PDE6H, PDE7A, PDE7B, PDE8A, PDE8B, PDE9A, PDF, PDGFRA, PDGFRB, PDHA1, PDHA2, PDHB, PDIK1L, PDK1, PDK2, PDK3, PDK4, PDLIM5, PDP1, PDP2, PDPK1, PDPR, PDXDC1, PDXK, PDXP, PEAK1, PECR, PFAS, PFKFB1, PFKFB2, PFKFB3, PFKFB4, PFKL, PFKM, PFKP, PFN1, PFN2, PGA3, PGAM2, PGD, PGGT1B, PGK1, PGK2, PGLYRP3, PHGDH, PHKA1, PHKA2, PHKB, PHKG1, PHKG2, PHOSPHO1, PHOSPHO2, PHPT1, PHYH, PI4K2A, PI4K2B, PI4KA, PI4KB, PICK1, PIGA, PIK3AP1, PIK3C2A, PIK3C2B, PIK3C2G, PIK3C3, PIK3CA, PIK3CB, PIK3CD, PIK3CG, PIK3R1, PIK3R2, PIK3R3, PIK3R4, PIK3R5, PIKFYVE, PIM1, PIM2, PIM3, PINK1, PIP, PIP4K2A, PIP4K2B, PIP4K2C, PIP5K1A, PIP5K1B, PIP5K1C, PIP5KL1, PIPOX, PISD, PITPNA, PKDCC, PKIA, PKIB, PKIG, PKLR, PKM, PKMYT1, PKN1, PKN2, PKN3, PLA2G1B, PLA2G2D, PLA2G2E, PLA2G7, PLAU, PLAUR, PLCL1, PLEKHA1, PLEKHA4, PLIN3, PLK1, PLK2, PLK3, PLK4, PLOD1, PLOD2, PLOD3, PLPBP, PLPP1, PLPP2, PLPP3, PLPPR2, PMP2, PMVK, PNCK, PNKP, PNLIP, PNLIPRP2, PNMT, PNP, PNPO, POMC, PON1, POR, PPA1, PPARD, PPAT, PPBP, PPCDC, PPEF1, PPEF2, PPFIA1, PPFIA2, PPFIA3, PPFIA4, PPIA, PPIB, PPIC, PPIF, PPIG, PPIH, PPM1A, PPM1B, PPM1D, PPM1E, PPM1F, PPM1G, PPM1L, PPM1M, PPME1, PPP1CA, PPP1CB, PPP1CC, PPP1R10, PPP1R11, PPP1R12A, PPP1R12B, PPP1R12C, PPP1R13B, PPP1R14A, PPP1R14C, PPP1R14D, PPP1R15B, PPP1R16B, PPP1R1A, PPP1R1B, PPP1R1C, PPP1R2, PPP1R21, PPP1R26, PPP1R37, PPP1R3A, PPP1R3B, PPP1R3C, PPP1R3D, PPP1R3E, PPP1R3F, PPP1R3G, PPP1R42, PPP1R7, PPP1R8, PPP1R9A, PPP1R9B, PPP2CA, PPP2CB, PPP2R1A, PPP2R1B, PPP2R2A, PPP2R2B, PPP2R2C, PPP2R2D, PPP2R3A, PPP2R3B, PPP2R5A, PPP2R5B, PPP2R5C, PPP2R5E, PPP3CA, PPP3CB, PPP3CC, PPP3R1, PPP4C, PPP4R1, PPP5C, PPP6C, PPT1, PPTC7, PRAG1, PRDX2, PRDX5, PRDX6, PREP, PRG2, PRKAA1, PRKAA2, PRKAB1, PRKAB2, PRKACA, PRKACB, PRKACG, PRKAG1, PRKAG2, PRKAG3, PRKAR1A, PRKAR1B, PRKAR2A, PRKAR2B, PRKCA, PRKCB, PRKCD, PRKCE, PRKCG, PRKCH, PRKCI, PRKCQ, PRKCZ, PRKD1, PRKD2, PRKD3, PRKDC, PRKG1, PRKG2, PRKRA, PRKX, PRLR, PRNP, PROC, PRODH, PROS1, PROZ, PRP4K, PRPS1L1, PRSS1, PRSS2, PRSS3, PRSS8, PRX, PSAP, PSAT1, PSKH1, PSKH2, PSPH, PSTPIP1, PSTPIP2, PTDSS1, PTDSS2, PTEN, PTGDR, PTGER1, PTGER2, PTGER3, PTGER4, PTGFR, PTGIR, PTGIS, PTGR1, PTGR2, PTGS1, PTH, PTH1R, PTK2, PTK2B, PTK6, PTK7, PTP4A1, PTP4A2, PTP4A3, PTPA, PTPDC1, PTPMT1, PTPN1, PTPN11, PTPN12, PTPN13, PTPN14, PTPN18, PTPN2, PTPN20, PTPN21, PTPN22, PTPN23, PTPN3, PTPN4, PTPN5, PTPN6, PTPN7, PTPN9, PTPRA, PTPRB, PTPRC, PTPRD, PTPRE, PTPRF, PTPRG, PTPRH, PTPRJ, PTPRK, PTPRM, PTPRN, PTPRN2, PTPRO, PTPRR, PTPRS, PTPRZ1, PTS, PUDP, PURA, PVALB, PVR, PXK, PYCR1, PYCR2, PYCR3, PYGL, PYGM, QDPR, QPCT, QPRT, RAB5A, RAB7A, RAB8B, RAB9A, RABGGTA, RABGGTB, RAF1, RALA, RAMP1, RAMP2, RAMP3, RARG, RARRES1, RBKS, RBP1, RBP3, RCVRN, RDH12, RDH13, RDH14, RDH5, RDH8, RDX, REG1A, REN, RENBP, RET, RETSAT, RFK, RIDA, RIOK1, RIOK2, RIOK3, RIPK1, RIPK2, RIPK3, RIPK4, RLBP1, RNASE2, RNASE3, RNASE4, RNASEL, RNGTT, ROCK1, ROCK2, ROR1, ROR2, RORA, ROS1, RPIA, RPS6KA1, RPS6KA2, RPS6KA3, RPS6KA4, RPS6KA5, RPS6KA6, RPS6KB1, RPS6KB2, RPS6KC1, RPS6KL1, RSKR, RSL24D1, RTCA, RXRA, RXRB, RXRG, RYK, RYR1, S100A1, S100A11, S100A12, S100A13, S100A2, S100A4, S100A7, S100B, S100G, S100P, SAA1, SACM1L, SAR1B, SAXO4, SBF1, SBF2, SBK1, SBK2, SCARB1, SCGB1A1, SCLY, SCMH1, SCN10A, SCN11A, SCN1A, SCN1B, SCN2A, SCN2B, SCN3A, SCN4A, SCN4B, SCN5A, SCN9A, SCNN1A, SCNN1B, SCNN1D, SCNN1G, SCPEP1, SCTR, SCYL1, SCYL2, SCYL3, SDF2, SDHA, SDS, SDSL, SEC14L2, SEC14L3, SEC14L4, SELE, SELP, SEPSECS, SERPINA1, SERPINA5, SERPINB2, SERPINB3, SERPINB6, SERPINC1, SERPIND1, SFTPA1, SFTPD, SGK1, SGK2, SGK3, SGPL1, SGPP1, SH3KBP1, SHARPIN, SHMT1, SHMT2, SHPK, SI, SIGLEC1, SIGLEC7, SIGMAR1, SIK1, SIK2, SIK3, SIRPA, SIRPD, SIRT3, SKP1, SKP2, SLC12A1, SLC12A2, SLC12A3, SLC12A4, SLC12A5, SLC12A6, SLC12A7, SLC13A1, SLC13A2, SLC13A3, SLC16A1, SLC16A2, SLC16A3, SLC16A4, SLC16A5, SLC16A6, SLC16A7, SLC16A8, SLC18A1, SLC18A2, SLC19A2, SLC19A3, SLC1A1, SLC1A2, SLC1A3, SLC1A4, SLC1A5, SLC1A6, SLC1A7, SLC22A11, SLC22A4, SLC22A5, SLC22A6, SLC22A8, SLC23A1, SLC25A10, SLC25A12, SLC25A13, SLC25A15, SLC25A18, SLC25A2, SLC25A20, SLC25A22, SLC25A29, SLC25A4, SLC25A5, SLC25A6, SLC29A1, SLC2A2, SLC32A1, SLC36A1, SLC38A3, SLC3A1, SLC5A6, SLC6A1, SLC6A14, SLC6A2, SLC6A3, SLC6A4, SLC6A5, SLC6A7, SLC6A8, SLC6A9, SLC7A1, SLC7A11, SLC7A2, SLC7A3, SLC7A4, SLC7A8, SLC7A9, SLC8A1, SLC9A1, SLCO2B1, SLK, SMG1, SMOX, SMPD1, SMPD4, SMS, SNAP23, SNAP25, SNRK, SNRPA, SNU13, SNX3, SOAT1, SOAT2, SOD1, SORCS3, SORD, SPEG, SPHK1, SPHK2, SPHKAP, SPINK6, SPIRE2, SPR, SPRYD3, SPTBN1, SPTLC1, SPTLC2, SPTLC3, SQLE, SRC, SRMS, SRPK1, SRPK2, SRPK3, SRR, SSB, SSH2, SSH3, SST, SSTR1, SSTR2, SSTR5, ST14, STK10, STK11, STK11IP, STK16, STK17A, STK17B, STK24, STK25, STK26, STK3, STK31, STK32A, STK32B, STK32C, STK33, STK35, STK36, STK38, STK38L, STK39, STK4, STK40, STKLD1, STMN4, STRADA, STRADB, STYK1, STYXL1, SUCLA2, SUCLG1, SUCLG2, SUCNR1, SULT1A1, SULT1B1, SULT2A1, SUOX, SV2A, SYK, SYN1, SYNC, SYT2, SYTL4, TAAR1, TAB1, TAB2, TACR1, TAF1, TAF1L, TAOK1, TAOK2, TAOK3, TAP1, TARS1, TARS2, TAS1R2, TAT, TBCK, TBK1, TBXA2R, TBXAS1, TCN1, TEC, TEK, TESK1, TESK2, TEX14, TF, TFF2, TFPI, TGFBR1, TGFBR2, TGM2, TH, THAP12, THNSL1, THRA, TIE1, TK1, TK2, TLK1, TLK2, TLL2, TLR2, TLR7, TLR8, TMLHE, TMPRSS15, TNFSF11, TNFSF13B, TNIK, TNK1, TNK2, TNNC1, TNNC2, TNNI3, TNNI3K, TNS2, TOP1MT, TP53RK, TPD52L3, TPH1, TPI1, TPK1, TPMT, TPSAB1, TPSB2, TPTE, TPTE2, TRAF3IP3, TRAPPC1, TRAPPC2, TRAPPC3, TRAPPC4, TRAPPC5, TRAPPC6A, TRAPPC6B, TRDMT1, TREM1, TRIB1, TRIB2, TRIB3, TRIM24, TRIM28, TRIM33, TRIO, TRPA1, TRPM6, TRPM7, TRPM8, TRPV1, TRPV3, TRRAP, TSKS, TSPO, TSSK1B, TSSK2, TSSK3, TSSK4, TSSK6, TST, TTBK1, TTBK2, TTK, TTN, TUB, TUBA1B, TUBA3C, TUBA4A, TUBA8, TUBB, TUBB1, TUBB2B, TUBB3, TUFM, TWF1, TWF2, TXK, TXNDC12, TXNRD1, TYK2, TYR, TYRO3, TYROBP, UAP1, UBA1, UBC, UCK1, UCK2, UCKL1, UGCG, UGDH, UGP2, UGT1A9, UGT3A1, UHMK1, ULK1, ULK2, ULK3, ULK4, UPP1, UQCR10, UQCRB, UQCRC1, UQCRQ, UROD, VAMP1, VAMP2, VARS1, VDAC1, VDAC2, VDAC3, VKORC1, VKORC1L1, VRK1, VRK2, VRK3, VTN, VWF, WARS1, WARS2, WDSUB1, WEE1, WHR1, WNK1, WNK2, WNK3, WNK4, XYLB, YARS1, YARS2, YES1, ZAP70, ZC3HC1, ZFY, ZMYND8
Column: pgen.1009103.s007.xlsx-Fig_2-Fig_2B_Volcano_plot_of_gRNA_distribution
Caption: Numerical data presented in figures.(XLSX)  Click here for additional data file

Paper: PMC7588078
